Paper: PMC10282084
Gene lists read by software from the paper's tables and supplementary files (Rummagene). Names were converted to human gene symbols, whatever the organism studied; row order is not kept.

Column: 41467_2023_Article_38829.pdf-2-Unnamed_14
Genes (7): C12orf57, C2, C3, C5, C6, C7, C9

Column: 41467_2023_Article_38829.pdf-2-Unnamed_22
Genes (8): C12orf57, C2, C3, C4A, C5, C6, C7, C9
